Paper: PMC7791105
Source: Rummagene, which extracts columns of genes from supplementary tables. Genes are given as human symbols even where the study used another organism, and not in the table's order.

Column: 41419_2020_3336_MOESM1_ESM.docx-0-1_Primers_used_in_q-PCR_analysis
Caption: = 1.36, 95% CI: 1.10–1.7, P = 0.0036 in patients with OC (Supplementary Fig. **S1A**)  revised supplementary figures and tables
Genes (11): ACACA ACOX1 CD36 CPT1A FASN HMGCR HMGCS1 MIEF2 SCD SREBF1 SREBF2

Column: 41419_2020_3336_MOESM1_ESM.docx-1-Antibody
Caption: = 1.36, 95% CI: 1.10–1.7, P = 0.0036 in patients with OC (Supplementary Fig. **S1A**)  revised supplementary figures and tables
Genes (10): ACOX1 CD36 CPT1A FASN HMGCR HMGCS1 MIEF2 SCD SREBF1 SREBF2
